Paper: PMC11393825
Source: Rummagene, which extracts columns of genes from supplementary tables. Genes are given as human symbols even where the study used another organism, and not in the table's order.

Column: main.nxml-Table_2-Upstream_regulator
Genes (18): FOXO1, MYC, E2F1, MED1, HGF, RABL6, FOXM1, TBX2, MITF, NFE2L2, AGT, CEBPB, CKAP2L, CSF2, PTGER2, ERBB2, CCND1, AREG

Column: main.nxml-Table_3-Upstream_regulator
Genes (14): BNIP3L, TP53, ATP7B, CDKN2A, RB1, KDM5B, GFI1, RBL2, HDAC1, RBL1, SPARC, SPI1, ACOX1, CDKN1A
